Gene lists read by software from the paper's tables and supplementary files (Rummagene). Names were converted to human gene symbols, whatever the organism studied; row order is not kept.

Genes (11): AKR1B1 ARMC9 CCDC69 CEP290 CHRNB2 EGR1 KDELR3 KDM4A RASSF2 RPN1 UBXN8
Column: fgene-12-758926.nxml--Ref_Gene
Caption: a prognostic risk score formula for each patient based on these 25 prognosis-related DMSs (**Table 3**)  Characteristics of eleven methylation markers and their coefficients in GC prognosis predictionCEP290CCDC69UBXN8KDM4AAKR1B1RASSF2KDELR3CHRNB2EGR1ARMC9RPN1

Paper: PMC8566671
